Paper: PMC12713334
Source: Rummagene, which extracts columns of genes from supplementary tables. Genes are given as human symbols even where the study used another organism, and not in the table's order.

Column: FEBS-292-6735-s001.pdf-1-Subfamily
Genes (5): FGF1, FGF4, FGF7, FGF8, FGF9

Column: FEBS-292-6735-s001.pdf-1-Members
Genes (15): FGF1, FGF10, FGF16, FGF17, FGF18, FGF2, FGF20, FGF22, FGF3, FGF4, FGF5, FGF6, FGF7, FGF8, FGF9
